Paper: PMC13500659
Source: Rummagene, which extracts columns of genes from supplementary tables. Genes are given as human symbols even where the study used another organism, and not in the table's order.

Column: v1.xml-Table_1-Protein
Genes (6): AKT1 ESR1 HSP90AA1 IGF1 PARP1 SRC
